Paper: PMC8719199
Source: Rummagene, which extracts columns of genes from supplementary tables. Genes are given as human symbols even where the study used another organism, and not in the table's order.

Column: Table1.DOCX-0-Gene
Caption: Click here for additional data file
Genes (42): ACAN, ANKLE1, ANKRD36C, AQP7, CARD6, CBS, CROCC, FLG, FOLH1, HAVCR1, HERC2, HLA-DQA2, HLA-DRB1, HYDIN, IGSF3, KCNB1, KIR2DS4, KRTAP17-1, KRTAP4-11, KRTAP9-1, LILRA1, MUC17, MUC22, MUC3A, MUC5B, MUC6, NPY4R, OR4C5, PABPC1, POM121, RBMXL1, RFPL4AL1, RTN1, SYT15, SYT8, TAS2R31, TNRC6A, TRIM45, VCF2, ZNF285, ZNF317, ZNF717

Column: fgene-12-792218.nxml--Symbol
Caption: ASD, ID, and neurodevelopmental disorders. We concentrated on the first 10 best scored genes (**Table 2**)  The first 10 best scored genes according to VarElect predictor. SCZ, Schizophrenia; ASD, Autism Spectrum Disorder; ID, Intellectual disabilityDiseaseCausingLikelihoodKCNB1HLA-DRB1BPTFHERC2CBSNOTCH4FOLH1FLGASCL1ZNF148
Genes (10): ASCL1, BPTF, CBS, FLG, FOLH1, HERC2, HLA-DRB1, KCNB1, NOTCH4, ZNF148
